Source: Rummagene, which extracts columns of genes from supplementary tables. Genes are given as human symbols even where the study used another organism, and not in the table's order.

Genes (666): CHKB, VAMP1, EGLN1, OTUD3, FAM229A, RAPGEF3, NDUFA7, SEPHS1, SHE, MYO15B, SH3BGRL3, NOL12, IFI30, MTHFD2L, GOLGA7, FAM219B, PRH1, ZNF790, HSDL1, ARL5A, AMD1, GPRASP1, MYBBP1A, ACTR3, LIN37, CUL7, LRRC40, PRPF18, VTI1B, LUC7L, DESI2, NADSYN1, PDCD5, CD74, PDIA4, STIMATE-MUSTN1, DDX17, RAB5A, NNT, DHX9, LBHD1, CUEDC2, HADHA, PSMD1, SKP1, ZNF45, DNAJC28, PHYKPL, VPS4B, HSPA4, CHMP3, HEMK1, RPS6KL1, ARL6IP6, APOL4, RBM23, CACYBP, TPRKB, CCDC43, WDR12, KLHL17, MSS51, LEPROT, TMEM234, ACBD5, YWHAQ, SCP2, ACAP2, ITFG1, RECQL, ATMIN, VPS29, ENGASE, CCDC144A, PSMD8, STARD4, ERVK3-1, TAS2R31, YJU2B, OPLAH, FAM193B, SUGP2, RPN2, RNPC3, GPR75, CENPH, POMT1, PPM1G, RBBP9, ZNF2, KIFAP3, BTF3L4, AKR1E2, PILRB, KIFC2, PLA2G6, CARD6, TSN, BCCIP, RAP1B, ZNF846, ST6GALNAC6, TNFAIP2, CCDC57, TTC32, IL11RA, FLYWCH1, PPP6R2, ZNF570, AKAP8L, SLC39A6, BRAP, AGAP4, TELO2, E4F1, RCN3, SSH3, DNAJC3, S100A4, LPAR2, IARS2, LENG8, TTC14, PTBP2, POLR3GL, KBTBD7, ZNF251, CR1L, DHRS7, PPP6C, RPAP3, SLC35A5, TOP3B, SUMO3, GGPS1, MPPE1, VPS37A, RSKR, RTEL1, MIS18A, CCT6A, RCCD1, EXD3, PRPS2, SEC31B, PTP4A2, ENOSF1, HNRNPDL, ZNF410, MNDA, L3MBTL1, GLUD1, RBM14-RBM4, ACOX3, UBLCP1, AP5Z1, UPF1, RPL7L1, LMBRD1, NDUFS1, RAB29, ZNF335, BTBD19, GDPD3, UXS1, TGM1, ZFP57, MROH1, EIF5AL1, RTL6, NDC1, LINS1, ZBTB48, IK, UEVLD, ZNF891, PHAX, CSNK2A1, CUL9, SEMA5B, ESRRB, CRYZL1, ACAD11, PABPC1L, RECQL5, NADK2, STX8, VTA1, PGGHG, HEBP2, RHEB, ACAA2, MED11, ANKRD36B, IKBIP, BLOC1S5, DDX39B, SCNN1D, ATAD3B, MRPL16, QTRT2, RIOK1, DHX35, DERA, FKRP, ZNF485, MTDH, CDK11A, LRRC27, ZNF226, DIPK2A, OGFOD2, PGS1, BRSK2, WRNIP1, TRAM1, ARL14EP, CLEC6A, RBBP5, CLK1, LIX1L, SLC30A6, SNRPD3, TPK1, CORO6, SCART1, GPKOW, TTLL3, CDK10, MST1, ADGRF3, PTPMT1, POLR2B, SIGMAR1, POLR3E, UBE2V1, UBE2L3, RRAS, DPYSL2, BRICD5, RSU1, ICMT, F8A1, GOLGA8B, RWDD1, EXOC3L4, CCDC188, SS18, NOXA1, BRIX1, CTC1, POFUT4, MAN2C1, EBLN2, ANXA1, RNASEK, RTL8B, IRF7, WASHC3, LTB4R2, OBI1, MKRN2, ANKRD36, MRPS2, LY6G5B, GBA2, ANKRD20A1, OGFOD1, TEPSIN, GTPBP2, ING2, SRSF10, CLK4, RSRP1, PATL2, ZCRB1, ADCK5, SGSM2, ASB3, MRPL37, AGRN, MZF1, ACBD4, CALM1, CCT5, PECAM1, JMJD7-PLA2G4B, BROX, GNL2, APBB3, PLEKHB2, DYNC1I2, CSAD, DENND4B, SCRIB, BPNT2, SFI1, PRRC1, EXOC5, POLR1F, MS4A4E, ZNF558, CENATAC, ERGIC2, HCFC2, FAM186B, ACAT1, NDUFV2, RBM22, LOC400499, JMJD7, INTS1, UBXN8, PAPLN, GTF2H4, ASGR1, CCDC154, LACTB2, TMEM69, FCSK, LMAN1, PA2G4, ZNF829, LAMP2, NDUFB4, PAQR3, MAPRE1, LAT, TSEN15, PCBD2, GOLM2, PRKAR1A, AARSD1, WASHC1, SEC16A, FLCN, KRCC1, KLC1, ALG13, PDIA3, CLIC4, TNK2, ANKZF1, KLF3, GUCD1, TM9SF2, ZNF782, S100A10, PDIK1L, PRPF39, RNF41, CCNL1, TAS2R14, SLC4A1AP, RPAIN, HAUS7, DNAJC14, YME1L1, PTMA, CNOT10, CPNE3, EBNA1BP2, MFF, DMTF1, CHCHD3, UTP25, LNPK, STAU2, IRF9, RELCH, DEK, MC1R, VCPKMT, RDH5, TMX4, GALNT11, ABCC5, PPP1R14B, DDX47, GLE1, CRNKL1, SF3A3, SELENOS, DDB1, CHMP7, GOLGA8A, CD99L2, DYNLT2, MEAF6, RAMAC, CMPK1, TSG101, AKAP17A, KRR1, UBE2Q2, FNBP4, ZNF569, WDTC1, CRYGS, NPEPL1, ZNF225, GPSM3, LHFPL4, SPTLC1, RHOA, TAF1C, AMT, C6orf163, KRTCAP2, ACY1, CPT1B, USP19, PYGM, SLK, NRBP1, MAMDC4, TMEM248, FKBP11, FSCN3, MRPL38, QPCTL, CDC123, GNRH1, RANBP1, PRXL2C, FRG1, ZCCHC24, HYPK, CD47, VDAC1, RBMX2, SEPTIN7, SGMS2, ZNF205, EVL, MATR3, HDAC10, EME2, ODR4, CHP1, WDR75, MAPK1, DDX1, RTRAF, ZNF692, ATPAF1, KCTD20, ANAPC13, DXO, CCNL2, STT3B, CYP2D7, GGA1, CENPT, RAB10, NFKBID, PCMT1, SIGLEC5, KLHL7, MFHAS1, EML3, DNHD1, STT3A, LDHA, UBE2G1, GMFB, DRAP1, NARF, LMBR1L, OR13A1, DNAH14, ZNF195, PKD1, NPIPB15, EXOSC3, MTG1, PSMC1, DPH7, ZNF276, LSM3, USP45, PRMT7, PLP2, ZFR, GLIPR2, TRAPPC14, FAN1, ZSWIM8, RAPSN, STK36, ATG16L2, EIF4A1, TTC36, GABPA, C8orf58, HSPA8, U2AF1L4, SIGLEC14, ALDH2, LARS1, SNX3, PIGL, NAT9, ELMOD2, ANKRD9, UNG, TERF2IP, SPDYA, MRPL15, CXorf38, PDE6D, FAM199X, ATAD1, NXF1, UBAP1L, TNFRSF14, ADCY4, ZNF77, FBXO21, HMGB1, MRPL51, NECAB3, NDOR1, LUC7L3, RHOT2, F11R, RBM4, DDX5, RGL2, CLASRP, MRPL53, GART, AGAP6, HPF1, LEO1, NOL7, MAN2A2, EAPP, IKBKE, TAS2R5, ILKAP, RAB6A, CDK5RAP3, CALM3, ZC4H2, PMS2, KDM1A, WSB1, PRSS53, ADGRB1, NPIPB4, PPP1R37, IKBKB, EMC7, ZNF614, PABPN1, TRPT1, GOLGA5, SIKE1, SLC5A6, PAXBP1, KLHL25, C9orf78, CACNA1F, SNW1, HAL, CALHM2, RNGTT, RFNG, ARL13B, SENP3, SEC22C, CDAN1, MICALL2, NFKBIZ, TRMU, DPH3, SLC35F6, MAPK8IP3, RAD52, RBM5, GYS2, ALKBH6, GORASP2, RPL36A, MYBPC3, PNISR, ARMCX1, TOX4, STAMBP, TSR3, RPF1, SKIC2, UBE2Q1, NAA50, ZNF35, COA7, CAMSAP3, LTO1, HELZ2, TEX22, INTS12, MIB2, CREBZF, C1QTNF6, CD46, FBXL3, CSE1L, EIF2AK1, OSTF1, ZGPAT, SNRNP27, ISY1, BCL10, DCAF4L1, TUBB, NDST2, SLC27A5, MYL5, SDAD1, SLC25A45, SLC60A2, LGALS4, BBS1, AP3S1, C3orf38, MSH5, METAP1, ARPC2, KNSTRN, THAP5, AVEN, CLEC4E, MAK16, CCDC142, TUBGCP6, POU5F2, SPTBN5, D2HGDH, SLC29A2, NEURL4, WDR73, NEURL2, CEP295NL, GPHRB, SH2B1, ZNF23, SRP14, RAD1, IDH3A, ADAT2, WDR3, MUS81, SPAST, BRF1, SZT2, EXOSC6, ANKHD1, NARS1, C20orf204, EIF4G2, CCDC14, LCMT2, FBXL6, SPNS1, WDR27
Column: NIHMS1693697-supplement-3.xlsx-black_module-Table_S4_WGCNA_gene_modules_Related_to_Figures_4_and_6
Caption: WGCNA identified 9 correlated gene modules from our BAL transcriptional data (Figure 4B; **Table S4**)

Genes (1297): CCDC69, CD3D, EMID1, CCL5, SLF1, OLFM2, SLC1A5, CA5B, CHIC1, TMEM132E, PACSIN1, NCR3, RFTN1, TMIGD2, CARMIL3, CNBD2, ENPP2, SERPINB9, ST8SIA1, SPOCK2, USP20, CCL22, COL4A4, MCAM, RNF144A, DYRK2, SH2D2A, TBKBP1, SEC14L2, MARCKS, ZFYVE28, TKTL1, ATF5, F2R, ANKRD6, TPSAB1, VSIG1, C3orf18, XCR1, CD28, GFI1, CPLANE2, NUP210L, B3GNT5, PIP5KL1, AWAT2, TNFRSF11A, COXFA4L3, PLAAT4, IDO1, CLDND2, KIT, SLC39A8, RIN1, UBD, ATP8A2, PRR5, PIP4P2, S1PR2, L3MBTL4, CALHM6, PTGDR, HNRNPCL2, ADA, TMEM37, PROB1, P3H2, STK26, MYO7A, LIMD2, PRKCQ, KIAA0040, ITK, LBH, JCAD, ELAVL4, DPT, GPR18, SMARCD3, MAGEE1, GP1BA, PIPOX, ZNF683, NHERF1, SBK1, SLC46A1, KCNK5, TNFAIP6, KANK3, VAMP5, CPNE7, IL18R1, RGS13, ADAMTS10, ZEB1, SERPINH1, P2RX5, FYRD1, GAMT, PYY, RGS16, CRY1, SLAIN1, IKZF3, PTPRB, LEF1, ICAM4, TEC, FCGR2B, CYP4F22, RASGRP3, UPB1, BRD9, PPCDC, CD5, MS4A2, TLCD3B, PIK3R6, S100B, BTLA, GRAP, LHFPL6, LRRC2, MEN1, ZNF677, FBLN7, PDGFRA, TCHP, CCN3, MS4A3, RAB33A, L1CAM, NCLN, GNAO1, GLCCI1, SLC2A1, ELOVL6, CPA3, CCDC141, C3, ITM2A, TMEM198, USP44, HOXC4, GPR68, MTHFSD, WWC2, CA10, CLVS1, GPHN, GPR176, CES3, SEMA7A, GSG1, DHRS13, ADAM19, FLT4, TMEM33, LTB, GRAP2, ANKRD55, COL19A1, CDC14A, LRRC57, MYBL1, IL12RB2, NAP1L3, TAP1, ASB9, CCL4, AZIN2, SLC1A2, APOBEC3H, CD207, MLLT3, NIBAN1, GPR25, SIN3B, SMURF2, SIGIRR, NELL2, CR2, INSL3, MAP3K14, ZNF208, SCN3A, CD8B2, FCRL5, SEMA4A, BATF, XCL2, AIM2, EOMES, ANKRD22, ZNF48, SLC4A10, ANKRD33B, TBX21, AGMAT, SATB1, TUBA4A, KLRC2, MVB12B, INTS2, LAMP3, CPLX1, NECTIN3, CSF1, KRT81, CDH5, LRRN3, ATP2A3, CCR7, RRP8, TLR3, ANXA2R, NCAM1, ITM2C, ZNF768, ZNF311, CHD3, ATP8B4, DPP4, APOBEC3D, GBP5, MAF, HELB, RGS14, FAS, PSTPIP2, OXCT1, RASGRP1, CORO1A, GPR132, PLD6, IRF1, CYP27B1, ZAP70, SERPINE3, HDAC9, SCG3, SAMD3, PBX4, DDX60L, TLCD2, ATAD3C, DMWD, SNAP47, SH2D1A, DNAJB1, MPP7, LBR, CCR6, IL12B, CST7, CD1B, DUSP4, RNF122, PREX1, FCMR, TENM1, ATP8A1, ETS2, BLNK, ARHGAP15, SLC35F2, CHAC1, P2RY10, PPP1R16B, NMT2, PRSS41, BICDL1, PXYLP1, SALL2, NICN1, TMEM176B, TNFRSF13C, HLF, RASAL1, TRAF1, HS3ST3B1, GPR15, NUGGC, MYH11, IL10, MYCL, ZNF285, APOBEC3F, DUSP16, KDM8, PPHLN1, XYLT1, FLT3, EVA1B, SHARPIN, APOL3, CD244, TMEM116, HAPLN3, PLCXD2, CXCL5, IFNLR1, LCK, MAPK11, KIF21B, ROR1, CD19, HAAO, NAAA, PROK2, TNF, GNLY, TSEN2, CCL8, GCSAM, RUNDC1, RNF157, CLIC3, ZNF257, FSD1, TRO, AMPD3, TTC23, SESN3, SEMA4D, ACSL6, MAMSTR, DUSP5, RASSF8, FLT3LG, SOD2, TMEM185A, PARD6G, PPBP, EDARADD, IL16, ESM1, RAB15, CCR5, GZMM, GIMAP6, TNIP1, LIF, SLC9A9, SLC5A5, CCNI2, RABGAP1L, CD226, PLXDC1, CLSTN3, C12orf42, SNX25, ACTRT3, TC2N, IL2, ITGAD, ACAP1, BATF2, ASCL2, SEMA3D, CCDC7, RGPD1, MREG, CCND2, IRAK2, PAXX, CD40LG, TTI1, CREB3L4, STAT4, RGMA, ZBED2, PFAS, TBC1D10A, SLCO4A1, TOX2, GNG2, TRIM10, PRKX, UBASH3A, CDK15, ITGA4, CLEC9A, ZBTB46, SLC36A2, TREML2, ART3, CCL18, PIGZ, STMN3, CYP3A7, ENO2, STON1, KCNA2, MIPEP, KLRF1, CBR4, EEIG1, KLRD1, TRERF1, TNFSF18, MLLT11, P2RY14, TLR10, MMP12, SIPA1, ALDOC, TES, NCK2, LTA, GPSM1, B3GAT1, LIPE, MOXD1, IL2RA, TSPAN5, AMOTL1, CXCR3, RIPOR2, DUS4L, NLRC5, TNFSF11, SPHK1, TRIM59, PLCL2, CRYBG2, PPFIA1, SLC30A4, MMP17, TNFSF8, CEACAM4, ITGAX, SVIP, GASK1B, TNFRSF9, FABP3, IL31RA, SERPINE2, ANO9, HIVEP2, BANP, PRSS36, GREM2, CLEC4G, CD1E, FASLG, NME8, INKA2, FAM117A, NSG1, LILRA4, GIMAP7, ANAPC4, RELB, RIMS2, SSTR2, GATA2, GZMH, HLA-DOB, MCTP2, PCBP4, PAK3, STAG3, TAGAP, C1R, PLAC8, TRAT1, SLCO5A1, CRMP1, RAB40C, GPR33, PLA2G2C, CLC, RABGGTB, FUT7, SUCNR1, PAOX, SLC38A1, SYNM, SLC7A8, CXorf65, MAP4K5, OBSCN, MSC, HECTD3, SPIB, MAP3K7CL, ZC3H12D, FBXO2, NQO2, BCL2L14, SLC44A5, CHST3, APOBEC3A, SLC4A7, SPRYD7, FOXP3, NCR1, WNT10B, ST8SIA4, PALD1, RNF17, ANG, FRMPD3, BEND6, ERN1, DLGAP3, CD300A, IFITM1, GGT5, NLRC3, SELL, R3HDM4, GPR35, INPP4B, SERHL2, DHRS11, RUNX3, KIF17, CDK6, TNFRSF25, BTN3A3, CEP152, ADARB1, ZC3H12B, MDK, DOK5, CD79B, IFNG, EPHA1, GAS2L3, EPN2, SCN1B, PYHIN1, MFAP5, C1S, CARD11, TOX, CD109, BMX, TNFAIP3, CD8A, EFCC1, ETV7, SENP7, CD247, SLC35D4, ZXDA, CD6, MCOLN2, COL5A3, WDR55, C1orf54, CSF2, KLRC1, CD7, PTGDS, ABCA6, PARP8, KAT2B, EPB41, ZNF775, IFFO2, IDO2, WNT10A, SLC8A3, GPR27, SLC25A13, SLC41A2, PREX2, SARDH, IGSF9B, SDR42E2, PLEKHF1, JAKMIP1, RSPH3, CACNA1H, BCL11B, SV2C, PTPN7, KCNH4, CD1C, APOOL, SLC7A11, RHOH, GALM, RYR2, CXCL10, HSF2, DOCK9, TNFSF14, SLC35G5, AGFG1, KLRC3, FAM209B, ARHGAP45, CD79A, TNFRSF18, TCF7, PI16, AKAP1, NPB, FFAR3, LAG3, RCSD1, GRIN1, BMP2, TRABD2A, C2CD4A, ZNF283, GEM, SLC44A2, POLA1, JAG2, LZTS1, MRRF, KIF5C, PLCG1, PURG, CXCR6, STK17A, ANXA6, TAB1, BRSK1, IRF4, IL4I1, CD2, CLIC5, AXIN2, ABTB3, RUFY4, ABITRAM, FKBP14, CLEC4C, STAT1, NR1D2, SLITRK5, ZNF507, ATP2A1, CD72, MYL6B, FAM110A, NTNG2, ZNF175, CD160, FAM131B, RASGRF2, ENPP1, FCRL4, PPM1J, GRIN3A, ADAM8, AOC1, P2RY6, RNF125, HTR7, CCDC28B, DUSP2, IL21R, APOBEC3G, SLC9A7, ITGA1, DTX1, PMAIP1, PRDM1, INTS6L, SCARF1, QSOX2, FAM133B, CHRNA1, CUX2, ZNF419, GPATCH11, CCL17, TRHDE, PXDC1, RARRES1, IL9R, SIRPG, ICAM3, PITPNM2, LRRC75B, ARHGAP9, ZDHHC18, RHOF, DLX4, CCZ1B, BTG1, LMBR1, KIR2DL4, ASB12, MMP25, RIC8B, SH2D3A, TTC24, SLFN12L, EVC2, ESPNL, FBLN5, CADM1, COXFA4L2, ZNF239, CHN2, OCIAD2, ANKRD44, PGLYRP2, EIF4E3, NFS1, GATAD1, GPR141, SLC12A3, EPOP, MGARP, XKR8, RLN1, NFKB2, FCER2, POU6F1, EHBP1L1, SV2A, CYSLTR2, GZMK, RRAS2, NPDC1, TTN, REM2, CD27, ZNF80, CSTF3, APBA2, TMEM255B, RTP2, CDK5R1, AKR1C8, ZNF831, FITM2, TMEM171, ATP10A, KIR3DL2, FYB1, TMEM176A, CTNND2, HEATR9, NLRP6, MTCL1, JAK3, FXYD2, GZMB, TRPC3, CXCL9, TNNI1, EMB, CACNA1I, ADAM22, CLTRN, LRRC32, CHST2, SDS, KRABD2, HTR2B, HKDC1, CDADC1, SPNS3, TNFRSF11B, HOXB3, CDCA7, ZNF320, MARCHF9, PLD4, ZNF215, CD8B, PCDHGA12, KLHL36, ICAM1, KLRB1, CADM3, DRAXIN, ANPEP, KCNN1, MAP7D2, MEX3C, C5orf47, SEPTIN1, CTSK, RCAN2, ITGB7, ITLN1, PLTP, TIE1, SLAMF8, SLC2A4RG, SLAMF7, ZNRF1, ZBTB32, POU3F1, ACTA2, PTGER2, CHI3L1, NCCRP1, CD200R1, VWA8, PUS7, ARHGAP12, LAD1, SIGLEC8, CATSPERG, ADORA2A, CYLD, KLHL5, SLC14A2, COLGALT2, GLB1L3, GPR174, PLSCR3, TRAF3, ASB2, MARCKSL1, HPCAL4, GDF7, ADAM10, THEMIS, DGKE, UNC45B, SULT1A1, SIAH2, CD177, XK, C10orf105, VCAM1, COL9A3, ARHGAP10, IL1R1, RASSF2, CCDC18, COL5A1, JAG1, ZNF878, CNR2, MTCL3, C7orf25, BACH2, GSK3A, CYFIP2, ADAMDEC1, RNF19A, TRIM47, ADGRG6, RBP1, EEF1A2, AP1S3, PTGIR, DAB2, PRF1, MXD4, SLC1A7, ACOD1, IL18RAP, ADAMTS4, EBF1, INPP5D, CNR1, PTGIS, ZNF343, YPEL4, AP3S2, EBI3, RAB6D, NFATC2, RGL4, EPAS1, CTLA4, PDE7A, RAD51B, ISG20, MCUB, HLA-F, PARM1, PFKFB3, BIRC3, FYN, SWSAP1, ARHGEF3, IL2RB, GEN1, PTCD1, USP46, ABTB2, SLAMF6, IL13, MMP9, CCR4, SERPINF1, CLMP, CCL3, KLRK1, TIGIT, LDLRAD3, HEYL, CDC42SE2, ATP1A3, CERK, RHEX, XYLB, TMEM181, OPHN1, RGS1, CDKL1, MAPKAPK5, PM20D1, NDN, ELAPOR2, SIT1, CCR9, MMRN1, EVI5, TMEM161B, MATK, FGD3, CEP57L1, TDRD6, NRP1, MZT2A, HIC1, ABCB4, FLOT1, PAX5, RTKN2, AIFM2, TOE1, ANKEF1, BTN3A1, TMEM156, TSPAN2, PI3, NECTIN2, DPYS, ELOVL4, TRAF2, TCL1A, GBP4, SKAP1, ANTXR2, SYNE3, PTPN4, POTEI, GJC1, GPR183, YPEL1, IL21, UNC13A, SPATA9, CD84, OLFML3, CATSPERB, DENND5B, PIM2, S1PR1, PRH2, SPATA1, SLC16A7, APBA3, CEP85L, GRK5, CCR2, CRHBP, IFITM2, GNGT2, IL32, VTN, PTPRH, JAM3, FBXL16, REPIN1, NINJ1, ITPRIPL1, DNASE1L3, CD70, PDHA1, PIK3R4, CCSER1, PLEKHO1, PIWIL4, LAX1, ULBP1, DIPK1A, OXNAD1, ENTHD1, OSBPL7, IL23R, OCRL, ALG11, SLC5A3, DNTTIP1, FPR3, CHN1, RPGRIP1, MEDAG, C4orf50, ABI3BP, MTMR10, GARRE1, ADGRD1, TNFSF4, GAREM2, CHST10, GPBAR1, MCF2L2, RNF145, FCRL3, ATP2B4, BHLHE41, IL10RA, TMEM130, RFPL2, CPNE5, IL1RAP, SETD6, MARCHF8, BLK, TSNARE1, NKD1, FEZ1, LHFPL2, CLEC1B, AGFG2, PIK3CD, DPYSL4, RAPGEF6, GCSAML, KIF5A, OTUD7A, MLC1, SRSF12, NKG7, GADD45G, SPTSSB, KLHL41, CDC42EP1, MEIS3, TESPA1, IMPG2, HSD11B1, MRO, SLA2, KLRG1, CWC25, KCNJ10, CD48, CD96, ZNF502, UBA5, SMPDL3A, P2RY8, PMCH, KRT86, SYNGR3, TJP2, MS4A1, TSPAN18, SSTR3, RIMS3, GPR84, ATXN7L3, RAB37, B3GNT9, SIGLEC10, PHETA2, ZNF711, CARMIL2, MEOX1, KPNA5, CLEC17A, CCR8, DAPK2, RASAL3, AVPR2, SMPD1, ST6GAL1, IL7, STX1A, C4A, METRN, AKTIP, MEF2A, MTRFR, TMEM177, GPR155, SIDT1, CLEC2D, GCH1, IL22RA2, ZNF169, COL18A1, KCNMB4, AFF3, IFI27, TRIB2, TRIM46, TIFAB, CCL20, ABCB1, SLC38A5, CD200, ADGRG5, INSYN2A, TSEN54, LGALS2, PCARE, ACHE, TTC8, CD300LB, TNIP3, CPSF4, CHRNA3, IRAG2, DYSF, ZNF235, ATP8B2, NAP1L2, IRGM, MATN3, IER2, CD3G, FSCN1, MAP4K3, CLNK, GPATCH2, GPHRA, SLAMF1, CD9, FRMD3, SAMD8, IGFLR1, RBM38, CAMK4, IDH2, ZBTB8A, NTRK2, MITD1, CSGALNACT1, LILRA6, RFLNB, GPR150, ATP6V0A2, FCRLA, KIF3B, NUDT6, ZFP3, IL15RA, NFAM1, CXCL11, SPON1, ETS1, DBN1, SMIM8, AFAP1, CLEC10A, HDAC7, CACNA2D3, ST8SIA6, TESC, RAB27B, TRAF5, PDE4D, GPR31, SULF2, IGLON5, DPF3, GZMA, MGAM2, IP6K2, TARS3, CCL19, FAM43A, SYNE2, RGS9, GKN2, CALCR, SH3KBP1, TGFBR3, PRDM8, CXCR4, GDF11, FRMD4B, AFAP1L2, WNT9B, SLC25A15, TTYH2, KRT36, TVP23A, PLP1, DUSP15, TMEM71, NR5A2, SMO, PSTPIP1, TSTD1, SCUBE1, TNFRSF4, ARHGAP6, RAB39B, PRKCB, PLA2G2D, ARAP2, ABCD2, MEI1, CHPF, GPR146, PLXNC1, SFXN1, KCNQ4, BCL2L12, B3GALT2, PDCD1, SCML4, BCL2, BCAR1, PLAT, PPP3CC, STAMBPL1, SLC18A2, LY9, PPP2R2B, ZDHHC9, SNX22, SLC39A12, TTC39C, C4BPB, SH2D1B, ZNF280B, GPR19, FUT8, RORA, TSPAN4, CDHR1, TMEM204, LHB, TMEM145, FCER1A, GPRC5B, EPHA4, BMAL2, CIB2, CCDC125, PPP1R14A, N4BP3, HOPX, GIMAP5, SMPDL3B, TCAF2, IL26, TMSB15B, SYNPO2, NR1D1, NPR1, NOS3, PAQR5, SLC43A1, PBXIP1, PTP4A3, ZNF101, XPO5, GPR171, AVL9, LRP2, XCL1, CD3E, ARL4C, KLHL23, RASA3, NES, LILRB4, SELENON, PM20D2, EIF2B5, SEMA3G, SYTL3, CNTROB, HTR1F, NKX3-1, TRH, POU4F3, CD1A, FAM124B, BCL2L2, TRAF3IP3, UGGT2, TGFA, ABI3, GBP1, ZCCHC18, MMP14, CARD19, KLRC4, HMSD, TMEM200A, TMC7
Column: NIHMS1693697-supplement-3.xlsx-green_module-ABCA1
Caption: WGCNA identified 9 correlated gene modules from our BAL transcriptional data (Figure 4B; **Table S4**)

Genes (419): ATP1B3, OTUD1, PI4KB, KAZALD1, GNA13, ST6GALNAC2, FOSL2, SERPINE1, NCDN, G0S2, INHBA, CYTH3, UAP1, PLAUR, RASGEF1B, PDE2A, TFDP1, SYAP1, PLEK, ZNF615, CD83, PTGS2, IL4R, SNAI1, ST3GAL6, ENTPD7, PPARD, GK5, CD300E, VPS37B, DSTYK, HCAR2, DCP2, PRKCZ, ALCAM, CDK8, SENP1, CYTIP, ARHGAP4, FAM124A, ZBTB25, TOM1, SYT4, SPATA2L, JUNB, VEZT, PDGFB, NEDD9, NOCT, GZF1, CD180, WHR1, ZNF471, EDN1, DZIP1L, C5AR1, PDE11A, HERPUD1, URB2, TPST2, PIK3IP1, USP36, XBP1, ZNF165, ZNF232, PPP1R3G, UBL3, ZSCAN2, MGME1, SMAP1, SBNO2, RAB7B, VEGFA, CEMP1, KCNE3, ZBTB18, SSX2IP, FAM53C, SIK2, LDLRAD4, UPP1, PLCL1, XPOT, ID3, RASSF5, KCTD6, PTGER4, C17orf107, GPR149, TNFSF10, SLFN12, XPO6, ZNF441, TNFAIP1, RS1, SLC8A2, ZNF250, EEIG2, PRX, TMEM259, SPINDOC, OLR1, GNAI3, ANKRD16, ARB2A, HCAR3, SFXN5, SLC44A1, PDE4B, MXI1, DCUN1D3, SPIDR, FAM177A1, EXTL3, MOSMO, MAP3K3, ZNF331, ARID5A, PARP12, YPEL2, SLC43A2, SLC25A25, DENND11, ZNF555, TFRC, OSM, ZNF366, PLPP6, FAM110B, SFT2D3, SELENOK, HAS1, FOXN2, CASP9, TCEA3, CHMP1B, LIMS1, RNF139, PRKD3, DORIP1, PRICKLE1, ZNF281, CHSY1, CBARP, LCORL, ID2, ZFP62, CREBRF, RGS2, ZFAND5, PLK2, CASP12, MAP3K8, CCNH, ALPK2, ADORA3, EDEM1, ZNF182, TRIM13, FBXO34, ZNF600, DHX34, ATP2B1, ZNF699, TNFSF15, OGFRL1, RESF1, MALT1, KLHL24, OR2C1, SLC16A3, PPFIBP2, FOSB, MID1IP1, MADCAM1, DSE, ZNF10, RNF227, FAM156A, GCLC, ZNF572, ANKS1A, SESN2, ANO6, RNF103, CD69, SPAG4, HBEGF, NDEL1, DBR1, CYTH1, C10orf71, CDC42EP2, STARD8, TIPARP, ALDH3A2, DYRK1A, AMPD2, LAMA1, VPS9D1, TMCC3, R3HCC1L, TP53INP2, MCL1, THRA, NR4A1, OPRK1, IRF2BP2, TGIF1, NRARP, DUSP8, IL6R, RIPK2, IRF5, IFRD1, LYPD3, CDKN2AIP, ACKR3, ZNF503, SLC2A3, ZNF526, EREG, ZNF616, MAFB, ST6GALNAC3, DCLRE1B, HIF1A, KLF10, STX4, ACOT7, PEX11G, CSTF1, CDKN1B, TFCP2L1, CCNT1, LIPT2, CIPC, GRHL1, NOD1, PNRC1, PDK4, ZBTB1, ACOT9, RUFY2, ZNF619, CSRNP1, PSD4, CXCL2, KLHL31, GPC6, TLNRD1, NIBAN3, CD55, B3GNT2, GABARAPL1, TUBA1A, MT1F, ZNF836, CCM2L, MYRF, RABGEF1, TENT5A, TRABD, P2RY13, THBD, STAC3, AREG, RBM39, DIXDC1, AVPI1, ATP2C1, BORCS5, DNAJB6, MBOAT4, ZNF383, CASS4, PPP1R3B, EXD1, CBX8, NSUN4, SH3TC1, SLC48A1, CXCL3, TRIO, CTH, SOX12, ZC3H12A, AMDHD2, SLC7A5, PKIA, KBTBD8, TFR2, RGS3, TNFSF9, BTNL3, PRDM5, CPNE9, ZNF484, PPP1R15B, LYSMD4, MAP3K1, ZNF696, IKZF1, CEP350, ARID3B, PDE1B, LRRC41, ZNF302, GTPBP1, P2RY1, ASB1, TFB1M, NAMPT, ZNF510, SNAPC1, NR4A2, CCDC121, JOSD1, SLC9C1, POTEJ, EML2, CFL2, LARP1B, TENT4B, METRNL, FANCA, TEX2, ARRDC3, GRK2, SOCS3, ADRB2, NR3C1, NAP1L5, KCNJ2, PELP1, DDTL, SLC8B1, CDC42EP3, BCL3, TM4SF19, RAB20, MESP2, ZNF85, CXCR5, ZBTB21, EHD1, DUSP7, BTG3, TFE3, TGFB2, HAUS3, GADD45B, ZFYVE16, NKAPL, ZDBF2, TMEM86A, CMKLR1, NT5M, GADD45A, NPFFR1, PWWP2A, NABP1, CHD1, STAT3, PGBD2, AFMID, AKAP5, KLF14, LIMK2, KCTD21, CYP3A5, DUSP6, PARP16, STK17B, NFIL3, FBXO32, ZNF644, TADA2A, APOL1, GPR157, RSBN1L, PRPF4, TREX1, PRMT9, JUND, LYL1, SCYL3, FNIP1, C5AR2, PTAFR, JMJD6, WIPI1, GIMAP8, TBC1D30, LPCAT1, NR4A3, UNC13C, LSM11, RND3, AHR, MXD1, N4BP2L1, DYM, SAMSN1, NFE2L2, SHISA4, ZNF93, ERRFI1, CSNK1A1, MICB, CEP120, TMEM51, PHF20, RNF146, ANKRD37, CREM, ZBED8L, TMEM178B, TNFRSF10B
Column: NIHMS1693697-supplement-3.xlsx-pink_module-AARS2
Caption: WGCNA identified 9 correlated gene modules from our BAL transcriptional data (Figure 4B; **Table S4**)

Genes (820): RACK1, ALOX15B, ZNF189, RPL23A, VPS26C, LIAS, RPL10A, CCDC102B, DENR, PTER, DPH5, IBSP, TEX10, NAA38, GORAB, RNF6, HSD17B12, FBXW11, LMF2, PNKD, CLDN18, NPM1, CLDN11, CAB39, MCMBP, ZFX, PUDP, ITCH, SMIM19, MFSD2A, GANC, SVBP, APPBP2, ZNF300, PPA2, NAA40, ITGB8, PRDM16, TMEM252, SPHK2, PPP2R3A, METTL23, METAP2, UBA52, CFAP68, COPS7B, NSMCE2, TRAK1, EPS8L1, KLHDC10, PANO1, IQCN, SLC6A4, SMIM20, ZFAND1, RPL6, CHUK, DPYSL3, WSCD1, GABBR1, DERL1, ALKBH7, SET, RPL38, TMEM175, USP21, RPL35, POLB, ZNF562, RPS6KA1, SFXN4, FSCN2, BTF3, EBP, TMEM218, RHOBTB1, BLOC1S6, ZNF862, NDUFAF8, RMND1, APPL1, COL26A1, GPR82, CHCHD5, UPK3B, SDK2, CC2D1B, H4C5, TACR2, RAB4A, TMEM60, RPL11, AP1B1, DCAF6, PPIP5K2, TLE1, DMAC2L, PIAS3, ANKS6, OSBPL9, COPS2, CCNG1, ZSCAN12, EXOC6, UBE2V2, CCDC68, SFTPC, TREM2, NAIP, PIGQ, PLXNA4, TMEM167A, PGM2, NACA, CES1, EEF1D, GPR83, LNP1, ATP6V1F, RNF14, NT5DC3, CXCR2, TMEM72, RPS9, RGS10, RANBP6, ACOT13, DCPH1, GJC2, USP16, RPS27A, C19orf53, MMP19, TCAIM, SPARC, CMTM3, KLHL9, ORC3, CAPN2, RSL24D1, NUDT17, KL, C6orf120, CYP19A1, ASCC1, GCNA, RNF13, EDA2R, RPL10, RPL36AL, RPL9, CDRT4, ACTN4, PPAT, TTLL11, GTF3A, MYO1G, FTL, ESD, ZNF439, MTCP1, TCFL5, HMGCL, FAU, RNFT2, SNORC, MTIF2, DDX59, IFNGR2, ZNF414, RPS15, HACD3, RPLP1, RPS6, TIGD7, ANKS3, ZPBP, MRPS9, FAH, TOPORS, TEDC1, RPL15, RPS18, TP53TG5, EGFL7, EIF2S3, THUMPD3, BCL2A1, THAP6, ZDHHC23, IFT52, MAPK3, SPPL2B, ZBED11, CENPV, CCNB1IP1, LYSET, TSLP, COIL, ZRSR2, COL14A1, ANKDD1A, SCUBE2, RBM18, SWI5, ELOVL5, PDCL, WDR43, TGFB3, LIPA, RAD51D, SLC35H1, RPL34, RPL14, INTS6, ANKRD29, SEC62, TXNRD2, RPS11, PHF11, FUT4, CAPN15, GPR34, FBXL8, POLK, CDC5L, SCPEP1, CSRNP2, RWDD2A, LLGL1, BNIP2, CNIH1, NEIL2, RPL37A, BEX4, NOTCH4, CEBPZ, FAM219A, CLNS1A, SLAMF9, MAPK7, TMEM135, CDHR2, HSPD1, RPL35A, CDKL3, ALDH5A1, LRRC39, ZRANB3, AGGF1, CMTM7, PKD2L1, MED6, ATP13A2, H1-10, TTC13, TOMM20, ATF2, VAV3, VNN1, MINDY1, MORC3, CAVIN3, RPS23, ALKBH3, PLA2G7, GVQW3, ENDOV, PMEPA1, KRT79, RUSC1, SLC24A4, CRIP1, AFTPH, ZZZ3, CSF3, FNTA, RBM14, RPL18, NPHP4, EAF1, NUDT21, MED9, TMEM119, RPL12, LDHB, CNBP, TBC1D10B, DYRK4, TRIM4, VGLL3, CEP20, CKLF, WWTR1, ANAPC16, ZSCAN31, TMCO6, RPS13, MEP1A, METTL8, CELSR3, THAP12, ZCCHC9, SNX15, PREPL, EIF3K, SMIM15, EIF2A, ATXN3, ETF1, ZNF28, IMPACT, UBE3A, ZNF121, ESCO1, RPS17, FAM153A, CPSF2, DAG1, JAM2, HEXIM1, TM6SF1, SCN9A, RPS4X, DCTN4, ZCCHC7, CSNK1E, RFESD, POT1, ARHGEF6, TIMM9, CBX2, LMNA, DENND2D, PPP2R5A, GRM2, PAK4, RABEP2, DHX29, MTERF1, SNAP23, TFPT, RPS24, MRPL19, KRABD4, KCNK15, SUPV3L1, LEPROTL1, DDX50, B4GALT5, NHLRC3, LDOC1, SCRN3, AHCY, ZNF92, FAHD1, RPL21, LTB4R, ATP6V0D2, THOC7, DUSP11, ABCG4, CYP20A1, PIM1, TMEM256, THAP1, PLD3, PPP1R12C, IL13RA1, TRAF3IP2, DARS1, WFDC3, BBS10, RPLP0, MESD, MIOS, HERC6, TRIM65, TOM1L2, TRIM25, RPL36, TBC1D31, CHPT1, DPYD, ANO8, GIN1, PLPP3, TALDO1, ECSCR, AMHR2, ANKRD10, FLT1, RPL30, RPL41, SLC9A8, KATNIP, EBAG9, RPL7A, SFR1, SETD3, ZNF561, RPL13A, VGLL4, RPLP2, CTSS, PPIF, SLC33A1, JADE3, TMEM74B, PRPH2, GTF2H1, RPL27, SMG9, GGTA1, GLMP, EEF1B2, ORC5, APH1B, WSCD2, ITGA5, BMP1, ILDR2, INSC, PPP2R5C, BIRC7, MPP2, S100A12, RPS25, RNF175, IMMP1L, PRKAB2, THBS4, RPS10, LZTS2, MSANTD2, POLR2J, UBE2L5, EIF3H, HHATL, GLT1D1, MYOZ1, FARP2, ZNF524, ACTR3B, DBI, MRNIP, COQ8A, ANKRD13B, UQCRH, SLC30A5, IQCE, SDC3, CDH20, TOMM7, RHBDF2, TLR2, TEX14, TLN1, TRIM41, RMP64, NUPR1, RNF148, MTMR4, RPS7, ARHGAP27, PDE7B, SLC2A5, GPR65, PDLIM1, RPS15A, OPA1, ZNF813, PLA2G1B, FCRL2, POLR1D, CCRL2, SERP1, UGP2, FAIM, TBK1, METTL25, MAP7D3, MBD4, IBTK, HLA-DPA1, SMIM7, HELQ, ZNF682, PGD, SPSB1, PCTP, SPG7, NDUFAF1, RPL23, HDDC3, WDR89, C5, C11orf24, ARLN, PARL, PCBD1, LCLAT1, KREMEN1, CHM, OLA1, PDGFC, RPS27, NEURL1, POLR2J2, RUSC2, RPL13, AMZ2, ACOX1, ANKRD23, EDF1, ZNF16, TXNL1, TUSC1, MANSC4, TBC1D25, SCYL2, PNRC2, ANGPTL6, GLA, PEBP4, ATG4C, TNFRSF10C, TRMO, NUP58, IMPDH2, RMC1, FBXO28, ZNF789, ZDHHC11, RPL4, GGCT, CCDC200, LIG4, AGPAT5, TLR1, CCDC59, UQCRHL, RPL27A, AGTPBP1, SARAF, TPT1, TOMM70, TOR1AIP1, ATP5MC2, FBXO45, MYO7B, EEF1A1, SLC7A6OS, MED25, EMC3, HACL1, CCDC152, RPS20, PLA2G4F, ITGA11, VWA7, TUBB3, SMS, CEP57, KRT10, RPL37, CASP8, TBX20, UPRT, CCDC90B, DACT1, HYAL1, HSDL2, CMC2, ADGRL1, SMARCAD1, ELAC1, CEP131, FGGY, MAMDC2, NUP155, FCGR1A, OSBPL5, PTCRA, MFGE8, TMEM38B, EZH2, CIMAP1C, LPCAT2, FGL1, ADCY9, RBMX, GJA1, NTAN1, SEC11A, RPS8, EIF3M, S100Z, MRPL42, GABRB2, RPL39, TMEM88, NECAB1, RPS21, HMGN1, ZNF557, RPL18A, PPP2R3B, AHDC1, MALRD1, GTF2F2, RPL26, ZNF141, HSF4, CIROZ, UNC80, IGBP1, TLE2, ZFP82, DND1, RPL7, TTC34, WDR97, SIRT3, MRPS27, PCCB, MICAL2, MYADM, TTC27, COL11A2, CHIT1, GNA11, MRPL20, ZNF429, ST13, PEG3, CHST5, MAN1A2, COQ8B, ABHD13, NACC1, TMC6, DAP3, LGALSL, ARL6IP1, LIG1, AP4S1, COL6A2, PKP2, CBFB, ATRIP, NENF, WDR17, SLC35D2, NDUFS3, ZNF267, PELI1, SLC1A3, ELMO3, PDLIM7, NAV1, SRBD1, BCL2L13, CAMLG, ASAH1, ARHGAP33, RPS3, CRIM1, HESX1, RPL19, RPL31, GTF2H3, KLC2, FAM91A1, NRAS, MRPS30, ACAT2, AP1AR, HSPA2, CHLSN, KLHL12, DGKZ, DDX60, SLC45A1, SNX7, XIRP2, SMIM3, DRAM2, RAD51AP2, SMPD4, XRCC4, NSA2, PPID, GNPDA1, RPS12, GPS2, LY96, INAFM2, HNRNPH2, DGCR8, SLC45A3, TMEM170A, VCF1, FRAT2, FNDC5, RPS28, ATXN10, SYS1, ATF4, MAP10, C11orf96, NRN1, TRIM66, CDC40, GMPR2, TSPAN9, INPP1, RPL17, DDX52, MFAP3, STK35, PAICS, TFEC, SLC4A8, TRMT1L, SLC18A1, RELL1, GINM1, UBA2, SLC16A5, SLC25A21, FAM234A, RMDN2, PSPH, ZNF589, TIGAR, ATP6V1C1, ZNF143, TEF, COMMD6, UQCRB, USP8, UGCG, STON2, RPS3A, RPS29, RPSA, HSCB, LPAR6, MKNK2, SERINC3, EIF1B, CEPT1, MFSD1, ALG10B, RXYLT1, SH3BP4, DCTD, SSR4, FDFT1, ZNF184, THSD7A, RPL24, GPX4, CKM, OAZ2, WDR70, TIGD2, AGER, MEX3B, ADAM9, MANEAL, OSBPL3, KLHDC4, ALDH9A1, RPL29, DFFA, LTV1, ZNF880, INTS8, BIN2, TPPP, TTC7A, PLEKHG3, EIF3E, EVI2A, PTDSS1, INPP5J, LMNTD2, SFTA2, TXLNG, MBD1, DHRS3, SNUPN, RIPOR3, NMD3, CNOT7, FCRL1, VRK3, GRIK4, RPL5, CANX, C17orf67, ZNF845, ADSS2, ESYT3, SELENOO, NUDT7, MUC5B, RPL8, SERINC1, RPS19, RND1, FAM162A, RPL22, RPL32, ABCB8, EIF4A2, CAND1, CPD
Column: NIHMS1693697-supplement-3.xlsx-red_module-AAMP
Caption: WGCNA identified 9 correlated gene modules from our BAL transcriptional data (Figure 4B; **Table S4**)

Genes (337): MCM6, SPC24, CDC45, H3C7, KIF23, TMOD1, KANK2, PSMG4, ZNF34, H1-2, H2BC11, FAM111A, FSTL3, CCDC15, TCF19, H2BC3, TROAP, MSH6, ZNF541, MCM10, KIF2C, H2AC12, CARHSP1, HROB, CCNF, CISH, BLM, HSPE1, RFC3, PAGR1, H3C1, H3C4, CKAP2, NCAPG, CDKN3, AURKB, SGO2, CDCA5, SERPINB8, EXO1, ERCC6L, RAD51, FOXM1, PON2, TYMS, JUN, FANCI, H1-4, H2BC18, SOFU1, H3C12, MXD3, CENPF, H2AC4, DYNC1I1, KIF4A, C4orf46, SKA1, TPX2, WHAMM, H3C3, MAD2L1, NCAPD2, L3HYPDH, ESCO2, CCNB1, UBE2C, LIN7B, H2AC13, TIMELESS, GINS1, H2BC5, RDM1, CCNE2, TSC22D1, ZNF737, UHRF1, TMEM191C, CDC25C, GPR161, ECT2, LMNB1, MALL, CTSV, H2AC21, HLA-DQB2, PBK, TK1, HMMR, MYBL2, KNL1, CHAF1B, TMC3, KIFC1, STC2, HASPIN, RAD51AP1, NAA10, PXMP2, H2AC6, TTK, KIF20B, CCDC150, DTL, RECQL4, SGO1, TAFA4, HLA-DQB1, CENPK, H2BC12, POLH, CKAP2L, KIF15, CDCA2, RRM1, DIAPH3, KIF7, WDR62, PCDHA1, C1QTNF2, ZDHHC12, STEAP3, ASPM, H3C8, SKA3, SYCE1, SMC2, CCNA2, CEP78, CDT1, SPC25, IMMP2L, NEK2, ARL9, BUB1, MAP3K20, C5orf34, XRCC2, SMOX, CIP2A, CDKN2C, TICRR, NDC80, MSX2, E2F1, MCM7, RUMY2, CEP68, GINS2, SHMT1, CIT, FBXO5, H3C2, CENPO, FANCG, H3C10, UBFD1, TOP2A, NFE2, PKMYT1, ZNF839, H2BC17, BUB1B, CDC6, FANCD2, PRC1, CHEK1, GINS3, CDCA8, NRIP3, WDHD1, WDR76, CENPI, H4C1, STIL, H2AX, E2F7, SPDL1, KIF20A, ACSM5, H3C11, ZNRF3, PPWD1, BATF3, H2AC16, DLGAP5, SYCE2, UBE2E3, POC1A, LRRC24, CDK2, SACK1G, BRCA1, SSPN, DEPDC1, SCML2, RACGAP1, ASF1B, H4C9, CENPA, OIP5, H2AC11, BORA, SPAG5, ATP2B2, H3C13, HJURP, H4C12, FIRRM, UBE2T, PSMC3IP, KIF18B, KIF11, POLE2, SASS6, DEPDC1B, GTSF1, CDCA3, H2AC14, CDCA4, SRPK1, CENPU, CENPL, CDC20, KIF14, GGH, FAM53A, HMGB2, MPP1, ZNF367, TRAIP, SUV39H2, ARHGEF35, GPSM2, H2AC15, RFC5, CKS2, H2BC9, MND1, RAD54L, CDC25A, H2BC13, ZWINT, SHCBP1, NUSAP1, PSRC1, CDK1, PLK4, BIRC5, ZNF551, ORC6, FBXO43, EME1, CHAF1A, FANCB, GTF2IRD2, DIRAS3, EPOR, HLA-DQA1, KIF18A, ATAD5, H2BC15, HAUS5, SAPCD2, H1-5, PRR11, TEDC2, L1TD1, CTSW, PCNA, HELLS, PIMREG, ANLN, ADCY10, PTGR2, KIF22, MINDY2, H4C2, DCLRE1A, AUNIP, PCLAF, MCM2, FEN1, ADAM21, E2F8, PHF19, U2AF1, ZIK1, H2BC21, APOLD1, CEP55, KIAA0319L, RRM2, CDO1, CCDC34, H1-1, CENPE, GINS4, MCM8, E2F2, FAM111B, CCNB2, ATAD2, NCAPH, IQGAP3, MKI67, TMEM255A, DNAAF4, NUF2, H2AC8, RPL39L, CENPM, COA1, PLK1, H4C6, APOBEC3B, ZNF256, ORC1, H2BC14, FANCM, ARHGEF39, DSCC1, HUS1, H2AC7, CCNE1, GTSE1, ZGRF1, PTTG1, SLC25A43, DNA2, H1-3, HS3ST3A1, BRIP1, MELK, ESPL1, KNTC1, CLSPN
Column: NIHMS1693697-supplement-3.xlsx-magenta_module-A1BG-AS1
Caption: WGCNA identified 9 correlated gene modules from our BAL transcriptional data (Figure 4B; **Table S4**)

Paper: PMC8133874 (part 1 of 6)
